Gene lists read by software from the paper's tables and supplementary files (Rummagene). Names were converted to human gene symbols, whatever the organism studied; row order is not kept.

Genes (9): AKT1, ATP7A, BRD4, CSF1R, HDAC9, HSP90AA1, KDR, MAP2K7, STAT3
Column: v1.xml-Table_2-Target

Paper: PMC5668167
